Paper: PMC3197841
Source: Rummagene, which extracts columns of genes from supplementary tables. Genes are given as human symbols even where the study used another organism, and not in the table's order.

Column: 12263_2011_Article_216.pdf-1-significantly
Genes (32): LDLR CDH2 CHEK1 AURKB CCNB1 CDK2 BRCA1 BRCA2 VRK1 SCP2 IGFBP1 LIPC GABRE LGR5 APOB SOD3 IDE E2F5 RB1 CDKN3 MTTP INSR CYP24A1 IGFBP3 CCNA2 DHFR ACAT1 DUSP5 CDK4 AURKA CYP2S1 CDC6
